Paper: PMC9723244
Source: Rummagene, which extracts columns of genes from supplementary tables. Genes are given as human symbols even where the study used another organism, and not in the table's order.

Column: Table2.XLSX-Table_2-Unnamed_2
Caption: Click here for additional data file
Genes (13): MT-ND6, MT-CO3, MT-CO1, MT-ATP8, MT-CO2, MT-ND2, MT-ND3, MT-ND4, MT-ND4L, MT-ND1, MT-ND5, MT-ATP6, MT-CYB
